Gene lists read by software from the paper's tables and supplementary files (Rummagene). Names were converted to human gene symbols, whatever the organism studied; row order is not kept.

Genes (21): RPS6KA2, MEF2C, PTK2, CHN1, MMP7, EGR1, TFPI, CBLB, CD44, MBNL3, FN1, IVNS1ABP, TIMP1, PLA2G4A, L1CAM, ITGB3, TNNT1, NEDD9, SRGN, OCLN, ADAM12
Column: 12864_2016_Article_2792.nxml--Node
Caption: table thus generated for the second highest ranked epicenter, CD44, is shown in Table **1**  Automated summary for CD44 (case study 1). CD44 was the 2 nd ranked epicenter specific to the perturbed condition. The table shows the nodes in the immediate influence zone (up to 2 hops up/downstream) of CD44 which showed significant differential expression (2-fold). The first row corresponds to the input node, CD44. In the subsequent rows, the first column shows the differentially expressed gene (DEG). If the DEG is more than 1 hop away from CD44, the intermediate nodes on the unweighted shortest path are described in columns 6 onwardsEZREGFRFYNMMP7LCKARHGEF1COL1A2CD74TGFBR1IGFBP3MMP1ANK1

Genes (12): FYN, CD74, TGFBR1, MMP1, ANK1, IGFBP3, MMP7, COL1A2, ARHGEF1, LCK, EGFR, EZR
Column: 12864_2016_Article_2792.nxml--Intermediate_node_1

Paper: PMC5001201
